Source: Rummagene, which extracts columns of genes from supplementary tables. Genes are given as human symbols even where the study used another organism, and not in the table's order.

Genes (6): IL13, IL10, IL6, IL9, IL3, IL5
Column: 98-1448.nxml--Agents_that_have_no_effect
Caption: the death of T cells activated in vivo and then cultured in vitro (Table **I**)  Agents Tested for Their Effects on the Survival of Activated T Cells In VitroIL-2IFN-αIL-4IFN-βIL-7IL-15

Paper: PMC2192920
